Paper: PMC10094200
Source: Rummagene, which extracts columns of genes from supplementary tables. Genes are given as human symbols even where the study used another organism, and not in the table's order.

Column: healthcare-11-01011.nxml--Subtypes
Caption: of 27 different HBV subtypes, with HBV subtype C2 having the highest prevalence (40.0%) (**Table 1**)  Prevalence of HBV subtypes in AsiaA1A5B1B2B3B4B5B7B8C1C2C3C4C5C6C7C8C9C10C17D1D2D3D4D5D6D-DEL
Genes (15): ACKR2 C12orf57 C2 C3 C4A C5 C6 C7 C9 CD80 DIO2 DIO3 MAB21L3 NDUFA2 PLEKHM1
